Paper: PMC6993083
Gene lists read by software from the paper's tables and supplementary files (Rummagene). Names were converted to human gene symbols, whatever the organism studied; row order is not kept.

Column: fgene-10-01336.nxml--Gene
Caption: their corresponding genes are overlapped in these two tests. As we can see in **Table 4**  SMR results of small vessel strokeCAV1SURF1PLEKHH2ECDBNIP1CAV2CENPQULK4
Genes (8): CAV1, ULK4, CAV2, BNIP1, SURF1, CENPQ, ECD, PLEKHH2
